Source: Rummagene, which extracts columns of genes from supplementary tables. Genes are given as human symbols even where the study used another organism, and not in the table's order.

Genes (11): CD8B CD2 GZMB HLA-DRA DCX MS4A4A CTLA4 CD3E LAG3 VSIG4 HLA-DPA1
Column: jcav12p6588.nxml--Description
Caption: 0.6, P < 0.001. Further re-examination using the GEPIA2 database revealed consistent results (Table **3**)  Correlations between CD161 and markers of CD8+ T cell, general T cell, M2 Macrophage, DC, Th1, and Treg in GEPIA2 (***P < 0.001)TumorRCD8+ T cellCD8BT cell (general)CD3ECD2M2 MacrophageVSIG4MS4A4ADCHLA-DRAHLA-DPA1Th1TNF-α (TNF)TregCTLA4LAG3TIM-3 (HAVCR2)GZMB

Paper: PMC8489134
